Gene lists read by software from the paper's tables and supplementary files (Rummagene). Names were converted to human gene symbols, whatever the organism studied; row order is not kept.

Genes (6): CD19 CD4 CD68 CD8A MYB OSBPL1A
Column: 12935_2021_Article_1829.nxml--Tumor-infiltrating_immune_cells_marks
Caption: We observed significant correlations between the expression levels of the core DEGs SATB-2 (Fig. **6**)  Spearman correlation analysis of differentially expressed genes and tumor-infiltrating immune cell markers in clinical samplesSpearman correlationSATB-CD4CD8CD19CD68CD4 and CD8CD4, CD8, CD19, CD68ORP-1MYBCDX-2

Paper: PMC7905896
